Paper: PMC11457163
Source: Rummagene, which extracts columns of genes from supplementary tables. Genes are given as human symbols even where the study used another organism, and not in the table's order.

Column: NIHMS1988769-supplement-SI.pdf-3-From_1
Genes (7): RPS15, RPS16, RPS17, RPS18, RPS19, RPS20, RPS21

Column: NIHMS1988769-supplement-SI.pdf-3-To_2
Genes (5): RPS17, RPS18, RPS19, RPS20, RPS21
